Paper: PMC8761403
Gene lists read by software from the paper's tables and supplementary files (Rummagene). Names were converted to human gene symbols, whatever the organism studied; row order is not kept.

Column: JCLA-36-e24142.nxml--Gene_symbol
Caption: All iTRAQ‐labeled proteins were identified and quantitatively analyzed with **2**  Differentially expressed proteins and the ratios of sepsis to non‐sepsis samples quantified by iTRAQ‐ 2DLC‐MS/MSDKFZp686I04196IGHG4MBIGHG1YWHAEIGH@APOC3FAM153AAPOC4‐APOC2GCMBL2CA1HBA2HBBGPX3SERPINA1VCAM1FAHD1IGKV2D−29SAA1SAA2RPL37AAPOEB2MG
Genes (17): SAA2, YWHAE, FAHD1, GPX3, FAM153A, APOE, HBB, MB, MBL2, RPL37A, VCAM1, GC, SERPINA1, SAA1, HBA2, CA1, APOC3
